Paper: PMC5422114
Source: Rummagene, which extracts columns of genes from supplementary tables. Genes are given as human symbols even where the study used another organism, and not in the table's order.

Column: v1.xml-Table_2-Gene
Genes (23): CSF3R, PTPN11, ZRSR2, DNMT3A, NPM1, U2AF1, BCOR, IDH1, SUZ12, SRSF2, SF3B1, ASXL1, NRAS, ETNK1, MPL, IDH2, KRAS, EZH2, CBL, RUNX1, SETBP1, CALR, SH2B3
